Paper: PMC9878708
Gene lists read by software from the paper's tables and supplementary files (Rummagene). Names were converted to human gene symbols, whatever the organism studied; row order is not kept.

Column: fcell-11-1042490.nxml--Gene
Caption: Figure 1B. The top 10 related genes of BET were identified through GEPIA dataset (**Table 1**)  The top 10 significant genes correlated with differentially expressed BET genes in GBM (GEPIA)BRD1BRD2BRD3BRD4BRDT
Genes (5): BRD3, BRD1, BRD2, BRDT, BRD4
